Paper: PMC12573180
Gene lists read by software from the paper's tables and supplementary files (Rummagene). Names were converted to human gene symbols, whatever the organism studied; row order is not kept.

Column: ao5c06695.nxml-1-gene
Genes (6): ASB13, CARD11, CYP4F12, EPN2, FKBP10, ST3GAL5
